Paper: PMC10512930
Gene lists read by software from the paper's tables and supplementary files (Rummagene). Names were converted to human gene symbols, whatever the organism studied; row order is not kept.

Column: KGMI_15_2248713.nxml--Gene
Caption: cells,46,47 ATG5 and mTOR for autophagy,44,45 and intestinal alkaline phosphatase (IAP).48 Please refer to **Table 1**  Primers used in this study18SMUC2SPIBOCLNCLDN2MTORATG5LYZIAPLGR5
Genes (8): ATG5, CLDN2, LGR5, LYZ, MTOR, MUC2, OCLN, SPIB
